Paper: PMC9122932 (part 3 of 23)
Gene lists read by software from the paper's tables and supplementary files (Rummagene). Names were converted to human gene symbols, whatever the organism studied; row order is not kept.

Column: 41598_2022_12610_MOESM2_ESM.xlsx-Supplementary_Table_S9-Unnamed_79
Caption: of patients in the BKT cohort are shown in Table 1 and Supplementary Table **S1**  Supplementary Tables
Genes (50): ZP3, SYF2, CEND1, ACVRL1, CCNB1, SGSM3, FOXP3, SMC2, RPS27L, CETN2, PBX1, NGFR, FANCM, ANKRD31, PDE5A, ARID3A, IL15, RPL26, DNMT3L, RIPK1, PPP2R1A, DCTN3, RAD21, CHMP4B, ANAPC15, CNOT2, GIGYF2, SERPINF2, GPNMB, PLK5, ADM, SPDL1, ARG1, PTTG2, FGF10, CCDC88B, BTK, PDGFD, NACC2, RNF139, FGFR2, RACK1, WNT5A, POC1A, IGF2, WNT10B, TGFB3, FBXL22, ZNF335, IGFBP3

Column: 41598_2022_12610_MOESM2_ESM.xlsx-Supplementary_Table_S9-Unnamed_80
Caption: of patients in the BKT cohort are shown in Table 1 and Supplementary Table **S1**  Supplementary Tables
Genes (48): IL31RA, FGL1, ADARB1, PCM1, SYCE2, TNFRSF14, NEUROG1, IGFBP2, NKX3-1, CFLAR, PITX3, CNOT3, CNOT9, VTCN1, IGFBP5, ZNF16, IL18, TIPIN, BABAM1, RFPL1, BTG2, SLC2A8, DMRTA2, TFRC, CARM1, TPRA1, PCNA, LAMB1, CD320, ZNF385A, CNOT10, PPP2R1B, IQGAP3, BIN1, LGALS9B, PTGDR2, CDCA5, TNF, SETMAR, MED25, MAPK15, DUSP1, PLK4, FBXO5, NES, ATF2, KANK2, CCNB1IP1

Column: 41598_2022_12610_MOESM2_ESM.xlsx-Supplementary_Table_S9-Unnamed_81
Caption: of patients in the BKT cohort are shown in Table 1 and Supplementary Table **S1**  Supplementary Tables
Genes (50): PPP2R5A, NDC80, RPTOR, CRY1, GML, SIN3A, CENPC, TPM1, NKX3-1, LATS2, DACT1, ECD, ANXA9, CEBPA, FGFR1, ZWILCH, PAGR1, LAMC1, B4GALT7, CNOT8, SYF2, CLDN7, TLR4, DLG5, PLK2, CNOT4, SFRP2, IDO1, E2F1, CCNB1, IL23A, IHH, MRNIP, FZD3, SOX4, RAD21, STAG2, GIGYF2, VEGFD, POU3F2, SMPD3, C14orf39, PDCD1LG2, CHMP4B, RBPJ, PYCARD, RINT1, SUN2, GPR132, LSM11

Column: 41598_2022_12610_MOESM2_ESM.xlsx-Supplementary_Table_S9-Unnamed_82
Caption: of patients in the BKT cohort are shown in Table 1 and Supplementary Table **S1**  Supplementary Tables
Genes (50): RAD54B, PTTG2, DONSON, E2F4, PARP10, VASH1, GAS1, PCNT, HUS1B, WEE2, NKX2-6, CD80, KANK2, PHB2, PPP1R10, NUMA1, ARPP19, ZNF385A, IRF1, TRIM71, RPL23, BRCA1, IL6, SHCBP1, CD300A, TRIAP1, FOXJ2, RAD51, TNFRSF4, FGFR2, TLR9, PRMT5, CEBPB, USP16, GFI1, IL1B, HSF1, MIIP, JCAD, PPP2R5B, POU3F3, TBK1, CD276, SOX17, NOG, CDC73, SFN, DDX39B, ARNT, MAPK14

Column: 41598_2022_12610_MOESM2_ESM.xlsx-Supplementary_Table_S9-Unnamed_83
Caption: of patients in the BKT cohort are shown in Table 1 and Supplementary Table **S1**  Supplementary Tables
Genes (49): RAD51C, PSMA8, MTBP, NEK6, FOXG1, GTSE1, ATP5F1A, JAK3, PPP2R5C, NR4A3, GIGYF2, CD86, PPP2R3B, CLSPN, EGFR, CCL11, SPHK1, HHIP, PAXBP1, NCK2, VSIG4, PAFAH1B1, CBX3, AURKA, CATSPERZ, IL2, GIPC1, RFWD3, ORC1, CIB1, CD274, CDK1, FOXE3, PTAFR, SASH3, DLL4, FZR1, TUBGCP3, TPRA1, NOP53, IL6R, SH2B1, ELL3, HSPA2, TYROBP, UBXN2B, NACC2, ATAD5, P3H4

Column: 41598_2022_12610_MOESM2_ESM.xlsx-Supplementary_Table_S9-Unnamed_84
Caption: of patients in the BKT cohort are shown in Table 1 and Supplementary Table **S1**  Supplementary Tables
Genes (48): FLT1, ZNF268, PLK2, RAD51B, DEAF1, TAOK3, CCNA2, PKD2, PTGS2, ARG1, RPS27L, TFAP4, PAX6, PHB2, SHH, EIF4G1, GLI1, CARD11, HMMR, IL2RA, ASPM, RBM14, CDK1, PBX1, GSTP1, APLN, ANKRD17, CDC25C, E2F7, PRKCQ, FBXO5, NACC2, MAPRE3, ATF2, KIF1A, BLM, IL10, ATAD5, FZD9, LSM11, HUS1, PPP2R5D, PIDD1, DBF4B, CCL24, SPAG5, HAUS1, GPER1

Column: 41598_2022_12610_MOESM2_ESM.xlsx-Supplementary_Table_S9-Unnamed_85
Caption: of patients in the BKT cohort are shown in Table 1 and Supplementary Table **S1**  Supplementary Tables
Genes (45): GML, CXCL12, SIRT2, IL4, ATF2, SKP1, ADCYAP1, GTSE1, PELI1, PLAGL1, UHRF2, HUS1B, AIF1, HSPA2, OR1A2, STAMBP, TFDP1, MYOCD, SIX3, ARG2, SACK1D, PRCC, IL12A, CHERP, CRH, NDE1, RAD51D, CCNB1, PCNA, IFT52, FBXO5, RAD9B, PPP2R5E, SDCCAG8, DYNC1LI1, ANXA1, CASP3, KDM2B, GPNMB, MTBP, HAVCR2, NEK6, NANOS2, LAMTOR2, SULF1

Column: 41598_2022_12610_MOESM2_ESM.xlsx-Supplementary_Table_S9-Unnamed_86
Caption: of patients in the BKT cohort are shown in Table 1 and Supplementary Table **S1**  Supplementary Tables
Genes (47): TUBGCP2, A4GNT, HSP90AA1, RMI2, CENPE, NUSAP1, APPL2, SNAI2, KAT2A, FLT4, VPS4A, WNT3A, RXFP2, ZNF268, ADIPOQ, TP53INP1, DMRTC2, CRIP2, HELLS, CDT1, BRCA1, NEK7, TFDP2, MCM10, TNFSF9, DTL, CNOT11, FBXO5, IL12B, BMP2, IHO1, SFN, DYNC1LI1, MAD2L2, GATA6, TRIM32, P3H3, CARD11, IL5, LEP, RGCC, RPS6KB1, TUBB, NACC2, SLC39A10, PML, TOM1L2

Column: 41598_2022_12610_MOESM2_ESM.xlsx-Supplementary_Table_S9-Unnamed_87
Caption: of patients in the BKT cohort are shown in Table 1 and Supplementary Table **S1**  Supplementary Tables
Genes (47): MLH3, MRGPRX2, PRDX4, CENPF, CNN1, IL13, CHFR, MTBP, SMARCD3, ADAMTS1, SDCCAG8, PRIM1, PSMA8, EME1, CCL5, JTB, RAD21L1, NCKAP1L, GPR37L1, CD74, MRNIP, LGALS3, PTH, BMP4, FOXE3, FBXO5, RIPK2, NCSTN, UIMC1, IRS2, ANAPC5, RFWD3, TP53, EP300, AURKA, CACUL1, GHRL, IL5RA, HUS1, GML, RGCC, TUBB8, CRKL, LIMS2, CDC7, TACC3, CNOT7

Column: 41598_2022_12610_MOESM2_ESM.xlsx-Supplementary_Table_S9-Unnamed_88
Caption: of patients in the BKT cohort are shown in Table 1 and Supplementary Table **S1**  Supplementary Tables
Genes (47): WAC, PSMA8, C10orf90, SERPINF1, PLA2G2E, BRCC3, VPS4A, APBB1, SFN, ROMO1, ENTR1, PRIM2, BRD7, ADGRG1, SMO, CX3CL1, CDC6, PIBF1, BTBD18, APP, GAS2L1, E2F7, DTL, CDK5RAP2, MAB21L2, WNT3A, SUGT1, PROX1, FADD, SIRT1, ING2, KDF1, MFN2, CNOT1, PIDD1, ERCC2, LGALS9, CTNNB1, GPAM, OPN1MW, SMC1B, IL15, IL6, CDC45, BMP6, TP73, PLK1

Column: 41598_2022_12610_MOESM2_ESM.xlsx-Supplementary_Table_S9-Unnamed_89
Caption: of patients in the BKT cohort are shown in Table 1 and Supplementary Table **S1**  Supplementary Tables
Genes (44): AKT1, FZR1, CD19, LHX2, DAB2IP, DNAJA3, MEIOC, LMO1, MXD4, PODN, CD209, RAD9B, IL18, IL6ST, CNOT11, ZP4, LILRB1, RPGRIP1, SMC5, DYRK3, TUBG2, DBF4, CHMP2A, SOX5, TADA3, SYCE3, ANAPC11, PCID2, MTOR, RGS14, CDK5RAP3, APBB2, BMPR2, ZBTB17, MAPK14, TOPAZ1, ANAPC16, DLL4, NUP133, GSPT1, SKP2, MTBP, E2F7, HAUS6

Column: 41598_2022_12610_MOESM2_ESM.xlsx-Supplementary_Table_S9-Unnamed_90
Caption: of patients in the BKT cohort are shown in Table 1 and Supplementary Table **S1**  Supplementary Tables
Genes (39): STAMBP, ILK, CLTC, SLC38A9, PRKDC, USP19, IL7, HMGA2, FSHB, TUBGCP4, MS4A1, ERCC3, APC, CENPS, KHDRBS1, BTG3, CD1D, CNOT7, CACUL1, FLT3LG, CUL4B, COL4A3, GJC2, CSNK1D, TAOK3, PTPRC, GML, PDGFB, RGCC, CARM1, RNF112, SOX10, BMP4, PPARD, NDE1, HHEX, BRCA2, CENPN, GLI1

Column: 41598_2022_12610_MOESM2_ESM.xlsx-Supplementary_Table_S9-Unnamed_91
Caption: of patients in the BKT cohort are shown in Table 1 and Supplementary Table **S1**  Supplementary Tables
Genes (41): SFN, GADD45G, BTG2, HRAS, PDGFRB, ABRAXAS1, BRINP1, EZH2, CD3E, DISP3, CSF1, TXNIP, PLCB1, SUSD2, CCNI, GOLGA2, HAUS4, SELENOK, CUL4A, LIF, BRD7, BRDT, CSNK1E, RCC2, PPARG, GPR132, CTCF, IL10, NEDD1, CD22, DIS3L2, SOX11, GML, LCMT1, HLA-DMB, BMPR1A, CEBPA, TEX14, SP1, STXBP4, IRAK1

Column: 41598_2022_12610_MOESM2_ESM.xlsx-Supplementary_Table_S9-Unnamed_92
Caption: of patients in the BKT cohort are shown in Table 1 and Supplementary Table **S1**  Supplementary Tables
Genes (43): CUL3, GPER1, TRIAP1, STAT3, CSF1R, PTN, ITGA2, PRMT1, KLHL18, TOM1L2, HLA-DPA1, CD4, CD46, NEK10, RPA4, RICTOR, PCBP4, EHMT2, PLRG1, CNOT7, STOX1, SFN, PSMG2, MYBBP1A, HMGN5, TEX19, PSMB11, KIF2C, GPR3, IL12A, PINX1, CD38, CGRRF1, PSMA1, STAT1, SDE2, ZFP36L1, BRSK1, ACVR1C, PDPN, AURKA, IL21, MED1

Column: 41598_2022_12610_MOESM2_ESM.xlsx-Supplementary_Table_S9-Unnamed_93
Caption: of patients in the BKT cohort are shown in Table 1 and Supplementary Table **S1**  Supplementary Tables
Genes (44): HSP90AB1, CUL1, MLH1, E2F8, FGF10, MSN, CD6, GJC2, DBF4, JAK2, PSMA2, RAB35, TERT, CYP1A1, COMT, SPINT2, SYCP1, PHIP, USP47, CIP2A, MAJIN, BCL2, CD40, NSMCE2, ANXA1, IFT57, CIB1, MECP2, EME1, CSF2, EPGN, STAT5A, TBX3, PCBP4, GPR132, GADD45A, IL12B, GTSE1, CGREF1, HLA-DPB1, DCUN1D3, USP22, LSM10, FBXO43

Column: 41598_2022_12610_MOESM2_ESM.xlsx-Supplementary_Table_S9-Unnamed_94
Caption: of patients in the BKT cohort are shown in Table 1 and Supplementary Table **S1**  Supplementary Tables
Genes (42): MOS, PTPRZ1, PTEN, MAPK15, HMGA2, ZFYVE19, TERF1, CD28, FOXO4, PRMT2, ADAM17, TEAD3, NCK1, REC114, PSMA3, BCL6, IL12RB1, CD40LG, PRKD2, RRP8, ADM, DDIT3, LBX1, JARID2, CNOT6, TGFBR2, DCTN1, FBXW7, RCC1, IPO7, DTL, DONSON, RGCC, PLK3, CDK10, PPP1R10, HLA-E, CTNNB1, BTG3, CSF3, RRAGA, CEP192

Column: 41598_2022_12610_MOESM2_ESM.xlsx-Supplementary_Table_S9-Unnamed_95
Caption: of patients in the BKT cohort are shown in Table 1 and Supplementary Table **S1**  Supplementary Tables
Genes (44): RACGAP1, PSMA4, MDK, CD80, ADORA1, CD70, CETN1, PTBP2, DDB1, SMPD3, BRD4, PPP1R16B, ZNRD2, SYNJ2BP, RPS3, TERB1, NOP53, TAOK1, TEK, PIM2, BRINP3, HLA-G, TGM2, BABAM1, FHL1, CALR, CTCF, TOP2A, PNP, PLK5, HAUS2, JUN, SIK1, CCNI, UIMC1, MRE11, CDC14B, PRMT1, MNAT1, IL13, ZBTB49, RAB11A, CSNK2A1, TERT

Column: 41598_2022_12610_MOESM2_ESM.xlsx-Supplementary_Table_S9-Unnamed_96
Caption: of patients in the BKT cohort are shown in Table 1 and Supplementary Table **S1**  Supplementary Tables
Genes (44): THBS1, ADRA1D, PSMA5, APC, CD74, TENT4A, HMGB1, BRD7, ADORA2A, APEX1, CCNB1, IFT172, ATF5, MSH3, KCNK2, TGFBR1, CGRRF1, MAP3K20, TMOD3, COPS5, NAE1, TOP2B, MRE11, BAX, THPO, CCL5, NEUROD4, PPP2R1A, P2RX7, IL15, MED25, NUP62, SLF2, GADD45A, LIMS2, CETN2, CCSAP, CD86, MEF2C, ID2, MEIOC, CDC14C, UBD, TTL

Column: 41598_2022_12610_MOESM2_ESM.xlsx-Supplementary_Table_S9-Unnamed_97
Caption: of patients in the BKT cohort are shown in Table 1 and Supplementary Table **S1**  Supplementary Tables
Genes (44): TICRR, CCL19, HAUS7, MEIKIN, CD109, MMP14, RORA, THBS4, PRKCA, PAWR, PSMA6, CYLD, CHMP4B, HES5, IL18, HPRT1, FZD9, HRAS, THAP5, RAD9A, HYAL1, NR2E1, MSH4, PHOX2B, MDK, CNOT7, CNTRL, RNF212, PLAGL1, IFT122, CGREF1, DCTN2, CD40LG, PPP1R12A, IL34, CEP164, SPDYA, IFNG, CD79A, DDX3X, CETN3, TNF, GATA2, RCC1

Column: 41598_2022_12610_MOESM2_ESM.xlsx-Supplementary_Table_S9-Unnamed_98
Caption: of patients in the BKT cohort are shown in Table 1 and Supplementary Table **S1**  Supplementary Tables
Genes (46): CASP2, PLK1, ZNF830, MMP12, ID2, IFNW1, UBB, MAPRE1, NRARP, CCND2, RRM1, TRAF6, LAMTOR5, MSH5, CDC14C, PSMA7, CD70, PRMT2, MDM2, DHCR24, PRKACA, FOXP3, CD81, CYP1A1, CNOT6L, TNFSF13B, GPSM2, POLD3, PPP1R12B, PIM2, TICAM1, FBXO43, IDO1, UBE2C, IL26, GPR132, XCL1, TP53, GATA3, VEGFA, RAD17, HES1, TPRA1, CNOT6, PCID2, CPB2

Column: 41598_2022_12610_MOESM2_ESM.xlsx-Supplementary_Table_S9-Unnamed_99
Caption: of patients in the BKT cohort are shown in Table 1 and Supplementary Table **S1**  Supplementary Tables
Genes (45): SLC25A33, DAPK3, PML, TACC2, DHFR, UBE2B, ANAPC4, ABL1, PSMB1, NKX2-5, DLG1, SIRT2, VEGFB, AURKB, HSPD1, NKX2-8, CFL1, EAF2, NUDT16, CNTRL, ZBTB7B, NACC2, MSH6, MDM4, CD81, RB1, NRARP, PRMT1, MEF2C, DONSON, PKIA, BAX, PKN2, VEGFA, NBN, TOPBP1, RYK, CXCL8, ZNF335, DDX39B, INPP5D, TCFL5, CCND3, MSX1, ID4

Column: 41598_2022_12610_MOESM2_ESM.xlsx-Supplementary_Table_S9-Unnamed_100
Caption: of patients in the BKT cohort are shown in Table 1 and Supplementary Table **S1**  Supplementary Tables
Genes (42): PRL, CNOT12, PRDM5, HUS1, CX3CL1, IL23A, ATF2, CTF1, RBL2, VEGFC, MEN1, TPX2, INHBA, IRF1, ANXA1, SIX2, ATM, IFNE, DMRT1, DYNC1H1, MEF2D, BRINP1, PSMB2, LSM11, SHH, IL12A, CTDSP1, CENPA, NOP53, CEP72, CCNE1, NCAPH2, STXBP4, UBE2C, TINF2, BAG6, ETAA1, KMT2E, NR4A3, MSX2, CHMP4C, PLK4

Column: 41598_2022_12610_MOESM2_ESM.xlsx-Supplementary_Table_S9-Unnamed_101
Caption: of patients in the BKT cohort are shown in Table 1 and Supplementary Table **S1**  Supplementary Tables
Genes (44): TOPBP1, NEK2, CHEK1, DCTN1, PSMB3, RASAL3, TOP6BL, DAGLA, CLEC4G, RB1, DYNC1I2, ATR, B2M, EHF, ADORA3, CCN2, RCC2, CCND1, CDK5RAP2, RBBP9, HUS1B, PSMC3IP, HLA-G, JAK3, BRINP3, STAG3, EPGN, IL12B, PAXIP1, ITGB1, MST1, CRADD, ZNF335, TAOK2, SMC2, ADAMTS1, MYBL1, MAP3K5, PIK3CG, PDGFD, HNRNPU, DNA2, VIP, MAD2L1

Column: 41598_2022_12610_MOESM2_ESM.xlsx-Supplementary_Table_S9-Unnamed_102
Caption: of patients in the BKT cohort are shown in Table 1 and Supplementary Table **S1**  Supplementary Tables
Genes (44): NSFL1C, KCNA5, ARID3A, MDM2, PRDM7, CSF1R, UBXN2B, PRKAR2B, WNT1, ANKRD31, RBL1, DDB1, DNM2, NINL, STAG2, RMI1, PLA2G2A, DMRTA2, MYC, BCL2L1, SLURP1, MMP2, NSUN2, ILK, NF1, IFNA1, ARG1, PRMT1, PSMF1, MYH9, CIT, NUPR1, PSMB4, IL23R, SPTA1, VPS4B, DNMT3L, APAF1, CCN4, GEN1, CCNK, NES, NPM1, WNT2

Column: 41598_2022_12610_MOESM2_ESM.xlsx-Supplementary_Table_S9-Unnamed_103
Caption: of patients in the BKT cohort are shown in Table 1 and Supplementary Table **S1**  Supplementary Tables
Genes (46): CEP131, APC, INHA, STAT5B, MUC1, PTTG2, ARID3A, PSMB5, ARG2, MDM4, CDK5R1, APEX1, CPAP, ESPL1, NGFR, CEP43, MACROH2A1, SPDL1, IFNA2, SLC2A8, E2F7, ATM, WNT3, IK, ODF2, GPR15LG, CENPC, NACC2, IL20RB, NF1, RNF187, MMP9, NIPBL, CHEK1, GADD45A, KDM5B, MUS81, WNT5A, ADAMTS1, DUSP1, PTCH1, MEPCE, LHX5, RBL2, RINT1, GDF2

Column: 41598_2022_12610_MOESM2_ESM.xlsx-Supplementary_Table_S9-Unnamed_104
Caption: of patients in the BKT cohort are shown in Table 1 and Supplementary Table **S1**  Supplementary Tables
Genes (46): PTEN, WNT4, DUSP1, IFNA4, PSMA8, CTNNB1, CSK, RPA2, DDX3X, NRAS, PRMT2, GIPC1, ATM, WEE2, HSPA2, USP16, NANOGP8, B4GALT1, PSMB6, LGMN, POC1A, HHIP, HDAC4, LEP, H2AX, E2F1, CCNB1, BABAM2, CEP152, BST1, TOB2, TIPIN, WNT5A, DLGAP5, MNAT1, CCND1, MEN1, NME1, IL10, INHBA, RCC2, ORC1, FOXN3, SCG2, CIT, BRIP1

Column: 41598_2022_12610_MOESM2_ESM.xlsx-Supplementary_Table_S9-Unnamed_105
Caption: of patients in the BKT cohort are shown in Table 1 and Supplementary Table **S1**  Supplementary Tables
Genes (40): ZWILCH, E2F7, PDCL3, CSNK2B, NES, CNOT2, CNOT10, CNOT1, PSMA1, RASSF10, IFNA5, FOXO4, BST2, OVOL1, MND1, ZNF268, WNT7B, ZWINT, HYAL1, MFN2, LGALS3, ADRA2A, PRMT1, E2F4, SASH3, C14orf39, NME2, BCL2, INSM1, PAFAH1B1, CDK1, USP17L2, RPL24, PHOX2B, PSMB7, P3H4, E2F1, CEP43, CDC14C, GHSR

Column: 41598_2022_12610_MOESM2_ESM.xlsx-Supplementary_Table_S9-Unnamed_106
Caption: of patients in the BKT cohort are shown in Table 1 and Supplementary Table **S1**  Supplementary Tables
Genes (40): RPL26, HORMAD1, ID2, SIX5, PLK2, IRF1, NODAL, COPS9, RPA2, SYK, HSP90AB1, KIF25, CDC6, HEXIM1, FOXN3, DLG1, MYO16, MOS, GJB6, SHH, WDHD1, HSF1, IFNA6, E2F6, CSNK1D, PBX1, RC3H2, SYCP3, LGALS9, GJA1, VASH2, CNOT3, E2F4, CNOT9, PSMD6, WNT10B, PSMA2, SIN3A, PPP1R10, PSMB8

Column: 41598_2022_12610_MOESM2_ESM.xlsx-Supplementary_Table_S9-Unnamed_107
Caption: of patients in the BKT cohort are shown in Table 1 and Supplementary Table **S1**  Supplementary Tables
Genes (41): FAM107A, LMO1, ATP5F1A, E2F6, ZWINT, E4F1, WNT2B, CNOT8, ARPP19, CDC25A, IFNA7, NOTCH1, RAD54L, FBXL7, SIX3, HUS1, PSMA3, MYB, FZR1, CNOT4, RPL26, CSNK1E, RPS6, ZNF385A, IGF1, SPAG5, HSPA2, ADRA1A, DMRT1, CTSH, PSMB9, PCM1, MRE11, CDC6, DYSF, IRF6, INTU, CGA, TAC1, RFWD3, PPP3CB

Column: 41598_2022_12610_MOESM2_ESM.xlsx-Supplementary_Table_S9-Unnamed_108
Caption: of patients in the BKT cohort are shown in Table 1 and Supplementary Table **S1**  Supplementary Tables
Genes (40): NEK6, PHC1, GPC3, CAV2, IGF2, MRNIP, CTBP1, SLC6A4, EGFR, LYN, STAMBP, ATP2B4, LZTS1, NKAP, SLX4, HUS1, TFRC, PSMA4, CTSZ, PSME4, RBX1, NQO2, CLSPN, PSMB10, CSNK2A1, ZNF580, CDC37, CDC25B, NUPR2, FRS2, NANOS2, SH2B1, IFNA8, CCL2, LMBR1L, PIDD1, PDE3A, DYNC1H1, NOTCH2, RPL23

Column: 41598_2022_12610_MOESM2_ESM.xlsx-Supplementary_Table_S9-Unnamed_109
Caption: of patients in the BKT cohort are shown in Table 1 and Supplementary Table **S1**  Supplementary Tables
Genes (38): ANKRD17, PRCC, EGFR, EIF4E, FZD3, SOX4, NRAS, PSMC1, CTBP2, CENPE, HPSE, BLM, EGFL7, NANOS2, PLAAT3, TNFSF12, PCNT, CSNK2A2, DYNC1I2, CDK1, CEP250, CDC25C, YTHDF2, PSMA5, TGFBR2, NOTCH3, SMARCD3, LAMTOR4, PLCB1, GEN1, MUC1, PRKAR1A, ZNF268, SPATA22, C5AR2, RPS27L, CX3CR1, IFNA10

Column: 41598_2022_12610_MOESM2_ESM.xlsx-Supplementary_Table_S9-Unnamed_110
Caption: of patients in the BKT cohort are shown in Table 1 and Supplementary Table **S1**  Supplementary Tables
Genes (37): KLB, SETMAR, EIF4EBP1, TLR4, APP, DRD3, TOM1L2, CNOT11, IHO1, NBN, POLDIP2, IK, RC3H1, IFNA13, MAEL, NANOG, PSMC2, NUDT6, SEPTIN9, PLK1, CCN3, TXNIP, PRKCQ, PSMA6, EME2, GLI1, LILRB1, CHEK2, NRP2, SMO, FZR1, REG3A, SIRT6, KLHL18, PCNA, AURKA, CDC25C

Column: 41598_2022_12610_MOESM2_ESM.xlsx-Supplementary_Table_S9-Unnamed_111
Caption: of patients in the BKT cohort are shown in Table 1 and Supplementary Table **S1**  Supplementary Tables
Genes (36): FAM107A, OR1A2, WNT4, EIF4G2, PRNP, ARID3A, MTA3, CHFR, NRP1, GLUL, DCLRE1B, ATM, CLASP1, PAX2, IFNA14, DACT1, CTC1, PDGFB, PSMC3, NPPC, SNX18, TAOK3, SDCCAG8, CTLA4, CYBA, EIF4G1, KIF25, IL1A, PSMA7, CCN2, CCNA1, STRA8, CENPF, TRAF6, PPARGC1A, SOX5

Column: 41598_2022_12610_MOESM2_ESM.xlsx-Supplementary_Table_S9-Unnamed_112
Caption: of patients in the BKT cohort are shown in Table 1 and Supplementary Table **S1**  Supplementary Tables
Genes (37): CCNE1, SOX10, APLN, GAS2L1, TFDP1, DCTN3, NPR1, RPTOR, HAUS5, BNIPL, TNFSF4, GATA6, PSMC4, AKNA, CNOT2, CDK5RAP2, DUSP1, SFN, TRIAP1, JTB, IFNA16, TUBB8, GPR15LG, CTNNB1, ZNF580, MOV10L1, EP300, AIF1, PDPK1, ENTR1, SMAD3, NABP1, PSMB10, PSMB1, IL1B, WDR6, PPME1

Column: 41598_2022_12610_MOESM2_ESM.xlsx-Supplementary_Table_S9-Unnamed_113
Caption: of patients in the BKT cohort are shown in Table 1 and Supplementary Table **S1**  Supplementary Tables
Genes (39): INTS3, GHRL, TTL, TUBGCP2, ING2, GTSE1, RGS14, SPINT1, ANG, DUSP3, COPS8, FBXO5, CD55, ENSA, CCR2, PSMC5, LCMT1, MDM2, IFNA17, BRD4, HMGA2, SEMA5A, RASSF1, TWSG1, DDX4, PTPN11, ERCC6, CNOT3, NPR3, CCNE2, EGFL7, TFDP2, CTNNA1, CD46, INS, PCID2, NUPR2, PSMB2, TUBA3E

Column: 41598_2022_12610_MOESM2_ESM.xlsx-Supplementary_Table_S9-Unnamed_114
Caption: of patients in the BKT cohort are shown in Table 1 and Supplementary Table **S1**  Supplementary Tables
Genes (40): DCT, SIRT6, CNOT4, INSR, TP53, STK33, CTNNB1, FZD9, E2F1, GTSE1, PSMB3, NPY5R, IFT80, MDM4, CDCA5, NEK10, MEF2C, KHDRBS1, CNOT6L, PKD1, CEP250, ATRX, PSMC6, USP19, EMC10, TUBB, TNFRSF4, PRDX3, PTTG1, PRKDC, INSM1, AKT2, PELI1, IFNA21, OPN1MW, RAD51C, LIF, TARBP2, PGF, ACVRL1

Column: 41598_2022_12610_MOESM2_ESM.xlsx-Supplementary_Table_S9-Unnamed_115
Caption: of patients in the BKT cohort are shown in Table 1 and Supplementary Table **S1**  Supplementary Tables
Genes (38): EP300, SH3RF1, IFNB1, SOX4, E2F4, TEAD3, TEX14, MTBP, NSUN2, WEE1, GPX1, ZNRF3, ECD, PSMB4, CHEK2, VCAM1, CTCF, FGFBP1, ERN1, ORC1, KITLG, PIK3CB, TOPAZ1, DTL, CDC26, RAD51B, TRIP13, JTB, DAB2IP, INSR, PSMD1, PTN, MIF, BTG3, AKR1C2, PKD2, SPICE1, PDGFB

Column: 41598_2022_12610_MOESM2_ESM.xlsx-Supplementary_Table_S9-Unnamed_116
Caption: of patients in the BKT cohort are shown in Table 1 and Supplementary Table **S1**  Supplementary Tables
Genes (38): EPS8, PLCG1, DHX9, PLAGL1, EHMT2, E4F1, NR2E1, DCTN3, IL24, CENPS, BTG2, MIF, UIMC1, OVOL1, PSMB5, GRN, SYCE1, ZAP70, PROX1, CGRRF1, EVI2B, STXBP4, GLI1, DAB2IP, PDPK1, CYP1B1, BRCA1, KCNA5, PSMD2, PTPRK, GPAM, OGN, PIWIL2, DOCK7, MLF1, RANBP1, PHB2, IFNW1

Column: 41598_2022_12610_MOESM2_ESM.xlsx-Supplementary_Table_S9-Unnamed_117
Caption: of patients in the BKT cohort are shown in Table 1 and Supplementary Table **S1**  Supplementary Tables
Genes (38): TP53, ZNF655, ESPL1, IGF1, PPP2R1A, FBXO7, ZP3, RUNX1, PLRG1, AURKA, MNDA, RPS27L, TOPAZ1, PTPRM, LFNG, VAX1, EFHC1, RGCC, EDN1, PSMB6, PSMG2, CGREF1, EZH2, DBF4, GHRL, CEP120, CYP27B1, PLXNB3, GML, FOXO4, RB1, ERCC2, PTPN6, DHPS, P2RY6, CDK14, TREX1, KNL1

Column: 41598_2022_12610_MOESM2_ESM.xlsx-Supplementary_Table_S9-Unnamed_118
Caption: of patients in the BKT cohort are shown in Table 1 and Supplementary Table **S1**  Supplementary Tables
Genes (38): NUMB, FAP, CDC73, DLL4, PSMB7, RIPK3, BUB1, PCBP4, PAK1, MAPRE2, ZP4, TUBGCP5, DACH1, RHOA, PCNA, WFDC1, NDC1, VTCN1, UHRF1, EDN3, SFN, C5AR1, CCND1, PML, CDCA5, AKT1, PGF, MPL, CDC25A, CNOT10, EIF2AK4, CYP1A1, DLG1, IGF2, RRAGA, PSMD3, ABCB1, LIF

Column: 41598_2022_12610_MOESM2_ESM.xlsx-Supplementary_Table_S9-Unnamed_119
Caption: of patients in the BKT cohort are shown in Table 1 and Supplementary Table **S1**  Supplementary Tables
Genes (37): PIM2, PPARG, NCK1, E2F8, TEX19, ERCC3, ATAD5, WNT3A, EGF, HAS2, DDIAS, CDC25B, VEGFA, CNOT6, PSMD4, ECD, PLCG1, PSMB8, C18orf54, PLK1, MEIOC, MSH2, NANOGP8, HAUS1, DYNC1LI1, CETN1, INO80, PTPRC, PEX2, IGFBP2, CCNI, USP51, DLX5, RDX, ANAPC15, BUB1B, PRKAR1A

Column: 41598_2022_12610_MOESM2_ESM.xlsx-Supplementary_Table_S9-Unnamed_120
Caption: of patients in the BKT cohort are shown in Table 1 and Supplementary Table **S1**  Supplementary Tables
Genes (38): RB1, PAF1, IHH, PDE1A, HGF, KIF2C, TEX15, RPS6KB1, IFNLR1, CDC25C, MLH1, TAOK1, DACH1, EGFR, MUC1, DLX6, PSMD5, BAX, MRNIP, SIN3A, CKS1B, FBXO31, ARTN, PSMB9, VEGFC, LRP5, HAUS6, CETN2, GPER1, TFDP1, ESRRB, PLXNB3, CNMD, ATM, PHB2, PDCD1LG2, AGGF1, HEPACAM

Column: 41598_2022_12610_MOESM2_ESM.xlsx-Supplementary_Table_S9-Unnamed_121
Caption: of patients in the BKT cohort are shown in Table 1 and Supplementary Table **S1**  Supplementary Tables
Genes (37): REC8, AGER, CD276, SMOC2, PSMB10, NUP107, ARHGEF2, NFATC2, ZNF385A, USP28, EZH2, RFWD3, THAP1, EME2, CETN3, FGF10, NDE1, TEX14, HIF1A, RAB35, ATP7A, MOS, JADE1, IL1B, DAPK3, CBX3, PDGFB, MYC, ZBTB49, SELENOK, DACT1, DAGLA, NSMCE2, TMEM115, TFDP2, CKS2, SAV1

Column: 41598_2022_12610_MOESM2_ESM.xlsx-Supplementary_Table_S9-Unnamed_122
Caption: of patients in the BKT cohort are shown in Table 1 and Supplementary Table **S1**  Supplementary Tables
Genes (36): IL2, TGFB1, SMARCD3, CNTROB, RGCC, USP39, FBXW7, DNMT1, EIF4E, GFI1B, FBXL12, ZFHX3, PDGFRB, TEX12, MRE11, FZR1, ROBO1, NCK2, FHL1, NUMBL, SYF2, HAUS1, HMGB1, PNP, GSDME, SYNJ2BP, STOX1, CCAR2, PSMD7, ESM1, RAC2, DAZL, MED1, TDRKH, WNT1, PSMC1

Column: 41598_2022_12610_MOESM2_ESM.xlsx-Supplementary_Table_S9-Unnamed_123
Caption: of patients in the BKT cohort are shown in Table 1 and Supplementary Table **S1**  Supplementary Tables
Genes (35): SDE2, CARD11, PSMD8, CASP2, PSMC2, BRCA2, TEX11, CCNY, PAWR, RACGAP1, ANAPC16, WNT2, CD34, PIWIL3, ODAM, TAOK3, EIF4EBP1, IL2RA, POLD3, RCC1, KANK2, TOP2A, DHCR24, DPP4, IL21, PTPN11, ADAMTS8, HAUS4, ATF5, PIDD1, HMGB2, SERPINF2, MYOG, UHRF2, PRKCA

Column: 41598_2022_12610_MOESM2_ESM.xlsx-Supplementary_Table_S9-Unnamed_124
Caption: of patients in the BKT cohort are shown in Table 1 and Supplementary Table **S1**  Supplementary Tables
Genes (36): BAX, HMGN1, EIF4G1, WNT5A, RPS3, PRKD1, PINX1, CEP43, ADCYAP1, CFL1, PIM2, CEACAM1, VASH1, PSMD9, STAT5B, FGF10, TOP2B, LCMT1, PPARD, DLG1, DRD2, TMOD3, CYP26B1, SART3, PSMC3, CNOT12, IL4, NBN, DCTN1, AGGF1, CLTC, CNOT11, FOXP3, HAVCR2, MSH3, ANKRD17

Column: 41598_2022_12610_MOESM2_ESM.xlsx-Supplementary_Table_S9-Unnamed_125
Caption: of patients in the BKT cohort are shown in Table 1 and Supplementary Table **S1**  Supplementary Tables
Genes (35): AURKA, WNT7A, TBC1D8, PPARG, GIGYF2, KMT2E, RMI2, IL5, CCL2, NEDD1, IRS2, TENT4A, PSMC4, MSH4, PRKCA, FOXC1, MAPK15, AIF1, TRIAP1, ZBTB7B, DLG3, RIPK1, PPP1CB, RPS6, TP53, DDB1, DRD3, NUDC, MYDGF, PSMD10, CNOT7, ATM, HMOX1, RAD1, FMN2

Column: 41598_2022_12610_MOESM2_ESM.xlsx-Supplementary_Table_S9-Unnamed_126
Caption: of patients in the BKT cohort are shown in Table 1 and Supplementary Table **S1**  Supplementary Tables
Genes (34): TNFSF9, PRKD1, PRKX, SPIRE1, NEUROD1, GADD45A, SATB1, AGT, GLMN, CNTRL, TUBB, FOXE3, PSMB11, PSMC5, USP47, FHL1, TPR, GAL, NR4A1, BTC, IL5RA, PRKDC, PBLD, BTG2, GPSM2, FBXO5, MSH5, GTSE1, RAD9A, PSMD11, CRADD, DPT, CKS1B, PLK4

Column: 41598_2022_12610_MOESM2_ESM.xlsx-Supplementary_Table_S9-Unnamed_127
Caption: of patients in the BKT cohort are shown in Table 1 and Supplementary Table **S1**  Supplementary Tables
Genes (35): TTK, HOXA5, DRD2, DTL, CCL5, IL6, FZD3, ATF5, HBEGF, STAG3, PSMC6, DCUN1D3, MZB1, SMPD3, MYDGF, PRDM9, ANAPC4, NKX3-1, MTBP, CNOT1, RIPK2, PSMD12, RAD17, TNMD, MSX1, CKS2, DDX3X, SUSD2, EP300, CEP192, HHLA2, PRL, ADAM17, UBE2C, CCNB1

Column: 41598_2022_12610_MOESM2_ESM.xlsx-Supplementary_Table_S9-Unnamed_128
Caption: of patients in the BKT cohort are shown in Table 1 and Supplementary Table **S1**  Supplementary Tables
Genes (34): UIMC1, CD320, MSX2, MYO16, MRGPRX2, PHLDA1, CHD3, AGTR1, SHCBP1, IL6ST, MAP2K5, WEE1, CORO1A, HPN, FADD, CCL19, PSMD13, DDX11, ANXA1, MEPCE, HAUS2, PROX1, STAG2, FOXJ2, KCNH5, DUSP1, TAL1, CNOT2, PLK3, SFRP1, RB1, ERCC2, PSMD1, CNOT9

Column: 41598_2022_12610_MOESM2_ESM.xlsx-Supplementary_Table_S9-Unnamed_129
Caption: of patients in the BKT cohort are shown in Table 1 and Supplementary Table **S1**  Supplementary Tables
Genes (34): RBL2, PRKDC, FANCM, PSME1, C10orf90, IL7, HCFC1, PPP2R1A, VPS4A, NUDT6, AGTR2, CEP164, PKD2, IL23A, CDC14C, SLFN11, MAX, HRAS, MAD2L1, TOPBP1, XCL1, PSMD2, FOXM1, PROX1, EREG, CNOT3, MYBL1, PTTG2, MISP, TCIM, ELL3, WNT3A, SFRP2, WNT9A

Column: 41598_2022_12610_MOESM2_ESM.xlsx-Supplementary_Table_S9-Unnamed_130
Caption: of patients in the BKT cohort are shown in Table 1 and Supplementary Table **S1**  Supplementary Tables
Genes (36): SDC4, E2F1, MYH9, KLF4, SMAD3, PLK5, CNOT4, PCBP4, AKNA, MAPRE1, GIPC1, CLIC1, STRAP, PLAGL1, HES1, CCND1, DNAJA3, WDR13, PPP2R2A, FOXA1, MCM2, PSMD3, HTRA1, PRDM7, IL7R, XPC, MDM2, ENPP3, PRKG1, AKT1, GLI1, PSME2, WAPL, DYNLT3, CCNB1IP1, DMRT1

Column: 41598_2022_12610_MOESM2_ESM.xlsx-Supplementary_Table_S9-Unnamed_131
Caption: of patients in the BKT cohort are shown in Table 1 and Supplementary Table **S1**  Supplementary Tables
Genes (37): CD1D, SPC25, CCSAP, APLNR, NBN, TMEM14B, MDM4, TERT, BMP4, MDM2, NOTCH1, ERCC3, HNRNPU, E2F3, PLA2G2A, DYNC1H1, XRCC3, FBXL8, IL10, CNOT8, SIRT2, ANAPC16, MCM3, BCL2L1, CHEK1, WDR6, GML, GJC2, PLK1, APOA1, NES, TRIM35, VSIR, PSMD4, CTNNBIP1, RTN4, RAD1

Column: 41598_2022_12610_MOESM2_ESM.xlsx-Supplementary_Table_S9-Unnamed_132
Caption: of patients in the BKT cohort are shown in Table 1 and Supplementary Table **S1**  Supplementary Tables
Genes (37): CD3E, RAD21, MCM4, NOTCH2, MDM4, FBXL7, IQGAP3, EZH2, HTR2B, IL20RB, TAOK1, FZD6, CIT, DYNC1I2, CLTC, TGFA, PLK2, HAUS7, ATM, E2F3, PSME1, RINT1, ZNF207, SFTPD, CDK1, PTAFR, IL12A, SNAI2, SFN, PRMT1, DDX20, PML, EFNB2, MECP2, BAD, PSMD5, TPX2

Column: 41598_2022_12610_MOESM2_ESM.xlsx-Supplementary_Table_S9-Unnamed_133
Caption: of patients in the BKT cohort are shown in Table 1 and Supplementary Table **S1**  Supplementary Tables
Genes (35): IL12B, MCM5, SEPTIN7, PSME2, PSMD7, NSMCE2, CEP43, FZD9, ZMYND11, FAP, APEX1, PSME4, ARID2, CD4, CHMP4B, DUSP10, HYAL1, BTG2, TPR, POLD4, PAXIP1, NEK2, MLXIPL, PTEN, MDM2, DRD2, FOXO4, RPA2, PLA2G2F, TLR9, RAD51, SPDL1, NEDD1, PRKACA, GPR183

Column: 41598_2022_12610_MOESM2_ESM.xlsx-Supplementary_Table_S9-Unnamed_134
Caption: of patients in the BKT cohort are shown in Table 1 and Supplementary Table **S1**  Supplementary Tables
Genes (35): FOXN3, SHH, SASH3, NPPC, MITD1, MGA, PKIA, IL12RB1, RAD21, DRD3, ID1, PTGIR, MCM6, UBE2E2, PINX1, RGCC, SOX2, STOX1, PTEN, CD6, NABP2, NINL, PSMD8, HOOK3, ARPP19, NLRC3, PCNA, HES1, MRE11, RPL24, CDC25C, ECM1, MEF2C, PSMB11, RAD51C

Column: 41598_2022_12610_MOESM2_ESM.xlsx-Supplementary_Table_S9-Unnamed_135
Caption: of patients in the BKT cohort are shown in Table 1 and Supplementary Table **S1**  Supplementary Tables
Genes (33): WHAMM, SOX9, IL13, HSF1, KDM2B, DIS3L2, ARID3A, RANBP2, DDIAS, BABAM1, S1PR1, AIF1, E2F8, NPR2, MARCHF7, MSX1, NEK6, RAD51B, ING4, CEP72, MEF2D, KIF3A, CEP131, PDCD10, MCM7, PSMD9, PPP1R13B, RPL26, PRKAR1A, USP47, ID2, CD28, WNT10B

Column: 41598_2022_12610_MOESM2_ESM.xlsx-Supplementary_Table_S9-Unnamed_136
Caption: of patients in the BKT cohort are shown in Table 1 and Supplementary Table **S1**  Supplementary Tables
Genes (35): RANGAP1, XRCC3, ZNF268, TRIM71, CDK5RAP2, FGF8, MEIS1, RAD51D, IGF1, BRD7, PKN1, RRP8, SPARC, MSH2, PSMD10, HSPA2, FBXO31, ZWINT, RPS6, CRLF3, RASAL3, CD80, IL15, MDM2, CEP152, RNF139, NUMA1, S1PR3, MSX2, EMD, DUSP1, RFWD3, ZNF503, DCUN1D3, PTGS2

Column: 41598_2022_12610_MOESM2_ESM.xlsx-Supplementary_Table_S9-Unnamed_137
Caption: of patients in the BKT cohort are shown in Table 1 and Supplementary Table **S1**  Supplementary Tables
Genes (36): BRCA2, HSP90AB1, BMP4, NDRG2, PIDD1, MDM4, FLCN, EDN1, E2F1, PRKCQ, CNOT1, NEK11, WEE2, PRKAR2B, DMRTC2, SEPTIN9, RYBP, RB1, MUC1, MAD2L1, CD86, HEXIM2, EGLN3, TPRA1, PSMD11, MAP3K5, FGF10, DBF4B, APOE, PRKAG2, IL18, CLSPN, DOCK7, RPTOR, DMC1, TMOD3
